Paper: PMC5702092
Source: Rummagene, which extracts columns of genes from supplementary tables. Genes are given as human symbols even where the study used another organism, and not in the table's order.

Column: 12974_2017_1003_MOESM6_ESM.xlsx-mirDIP_E_2017_10_27_14_22_35-Unnamed_0
Caption: The detailed results of Z test are shown in Additional files 4, 5, and **6**  Results of miRNA target gene analysis of group C. (XLSX 105 kb)
Genes (1403): PTGR3 FOXC1 SGCD SETDB2 WDR26 FAM135B RORA WIPF1 NRK CYLD RNF169 HORMAD2 DDX3X ATP5IF1 LIF IGFBP3 SLC8A1 UBXN7 BACE1 SERPINH1 DSCC1 DTNA RUNX2 AKAP11 EOMES NCKAP5L CALM1 DLC1 NR2C2 CHD3 ELOVL5 SH3D19 STEEP1 CCND2 SP1 AREL1 GCOM1 SCUBE3 OSBP MS4A1 MED14 PGAP1 NCK2 GNB2 UNC119B EGFR PTPRC MYADM BAAT TNRC6C SETD7 ANKLE2 HDAC7 PLCXD3 TENM1 CD28 ICOS ACTR3 LRRC14 ASXL2 PKM FIBIN PEX19 SMG7 FOXD1 ASPH CDC42SE1 SMARCA1 STK35 SLC2A10 GLCE UBN2 CAPRIN1 TLE4 TMEM50B ZNF208 FGF1 SMC1A ADAMTS16 XPR1 ZNF80 DTWD2 ALG6 EBP SLC44A1 RAB33B PLEKHG4B FBXO11 CCDC137 GRIP2 APOL6 DNAJB5 CSNK1G3 SLC61A1 CYBRD1 CSTF3 MAF LMO3 ZNHIT6 KANSL1 PTGIS BDP1 GATA2 GRAMD4 IL33 TRMT9B ITGA2 BLTP3A EWSR1 ALPK3 PTGER3 OPN3 S1PR3 CHMP4A SESTD1 LMTK1 E2F2 IFNLR1 PAQR8 BTNL8 FGFR1OP2 NBR1 BTG2 COL24A1 XYLT1 FLRT2 PALLD JADE1 MCMBP CDH11 PDE11A HSPH1 SLCO5A1 GIGYF2 DDX21 HECW1 EEF1A1 ARL4A KCNAB1 SYTL4 IREB2 RAB11FIP2 REST APPBP2 SMAD7 PABPN1 GPR88 ERLIN2 FXN UTP25 NOL9 SUPT16H ANTXR2 SLC5A12 TULP4 ODR4 IL38 B3GNT5 PEAK1 SPTLC2 CBL CDC42 ARPC5L DAAM2 CAMTA1 BMPR2 FANCA TMX1 CPEB2 GALC STARD13 TUB CLDN8 PDGFD RUNX1 ST8SIA2 F5 ZNF395 PHF24 AAK1 BSN HDAC9 SV2B DAZ4 AGMO MYO5A ABLIM1 PIGH KIF4A INHBE KLHL21 IRGQ TMEM218 ZDBF2 PPP2R5D SLC17A4 CDH1 PRPF38B SYT2 ADRB3 LBR ZYG11B FYRD1 UGT1A7 LYVE1 CD59 DGAT2 KLK2 LIMD1 KLHL42 KIAA0513 ETS1 SHOX2 CARTPT USP38 MNT MYH9 AZIN1 KLF12 ELAVL1 IRS1 BBS7 DGKG GPR107 LCORL C1orf115 PRKCB PELI1 RFX3 AP4E1 GNAZ CLCN4 LDAF1 BCL7A TANC2 PTPRT SC5D MMP1 MTF1 WIPF2 SSH2 DLG2 EXT1 KLRC4-KLRK1 PHLDB2 PRDM10 EPB41L1 SNX27 CLIC6 MED19 CLSTN2 DLGAP2 ARL6IP5 GHR STARD7 FGF2 MR1 MAIP1 GPCPD1 MBTD1 USP28 RHOQ CDK19 RIMS3 CREBRF ACTN4 SLC43A3 EPB41L5 SYNE1 MAP2K4 C1orf116 SULF2 FERRY3 RBM17 BBS9 VAMP3 PADI1 GABBR1 SNCA CDC73 PRRC2C CCDC43 ARL6IP6 PTPDC1 COL11A1 ENPP1 POLR3E CTXN3 AFF1 NAV1 ABI1 PCDH11X SYDE2 CAMK2G LDLRAD4 PDE1B C1orf56 AGO1 EPB41L4B ELMO1 DAPP1 CALN1 PDLIM5 TANGO6 CDKN2B KCNB1 ZNF74 ATP7A PPIE MED26 SPOPL RARB PCDH11Y DOK6 METTL1 NOX4 NOTCH2 CDIN1 CLEC16A ZNF75D SNX19 FBXL20 DCLK1 CSNK1G1 GJA5 MINDY3 RAPGEF2 RGSL1 SHE RFX2 SYT9 PHKG2 ZC3HAV1 PDSS2 TGFBR1 TTBK2 RUFY3 MFAP5 C1orf21 IL17A TTL GNPTAB SMAD2 PNKD HSD3B1 MMP16 GPC4 TASOR TMEM167A DLX1 NECAP2 VCL DCUN1D1 CEP350 MAPRE1 TMEM18 MIDEAS CPLX3 AGAP1 SRSF10 KSR2 KCNA3 BCOR GRIN2B WNK3 KMT2A TLK1 NIBAN1 FBXO32 GNS HNRNPA3 PLSCR4 KRAS GIPC2 RAD1 BDKRB2 ARID1B RTF1 EIF3J SFRP4 RGS5 CLASP2 ABHD10 DHRS4L2 CD209 AGL UNC13A COL17A1 TRAK1 NCAM2 ZIC4 SEPHS2 BACH2 GIMAP8 TMEM138 CEP128 AKT2 AMD1 OGG1 RFESD PTGER4 SOCS6 SBNO1 PI4K2A TIA1 PKP1 PPP1R16B KLF9 CIC SGTB NUDT12 PDE10A JAZF1 RAB13 HNRNPA2B1 LIN7C MEF2D PCDHB10 DCTN5 LRP6 UBE2W CNOT4 ELK3 HLTF NUDT16 ALG11 LDB3 CFLAR PRELID2 MS4A2 WARS2 UBA6 PPP1R2 HTR5A MRPL16 AFAP1L1 MLLT6 MPPED2 TCERG1 GNRHR ZFP36L1 TRIM44 EPCAM TBL1X EIF2B3 UFM1 NEDD4L GCFC2 DDX6 JCAD FRYL CD164 NR2F2 PROX1 SMPD3 GRIA4 ATG9A ZFAND5 MCOLN3 ABCC4 BCLAF1 NPTXR B4GALT6 C6orf132 RIMS2 CNTN2 NREP MAP2K6 RNF138 ADAM28 GORASP2 GZF1 FOXJ3 SH3PXD2A GAREM1 EPHB6 ADAM9 WFIKKN2 DENND4B SLC39A7 GSAP SPTLC3 MYO1B ILDR2 MAK16 COPS2 MYBL1 ZBTB44 TANC1 CLCN3 HMGN2 PFKFB2 RCHY1 FAM20B PRKD3 COL19A1 BCLAF3 GALNT4 MCL1 SLC7A6 CCDC69 HUNK NUDT16L1 CALD1 FZD4 DPYSL3 ERAP2 PTPRG PIGK CASP2 BAG4 GABRA1 TRAM1 OLFML2A SCARB2 MTDH ZBTB39 TRIM33 ZBTB7B CACNA1C SDHC AMPH AMMECR1 CD46 CHST4 RPRD1A NUDT21 SERTAD2 TAOK3 SAMD12 GCNT2 PUM3 RAB35 PDCD6IP RPS6KB1 RSRC2 FCGR2B ADAMTS1 GAS7 INO80D RCBTB2 ATP10B TIMP3 AGO4 RTKN2 BMI1 CHSY1 HYCC2 BTBD1 EHF PDHA1 ZNF589 FOXA2 PUS7L TBX21 USP46 PARD6G ATF3 HTT CTNND1 AFF3 MC2R PTBP3 SEMA6A CXCL6 MON2 HDGFL3 NCOA1 CDK2 PDE4C PAFAH2 HS6ST3 DCAF5 SLC13A1 MAGEB18 SOAT1 ZZEF1 DENND6A TWIST1 SAP30BP KIF4B HEMK1 NFE2L1 NLGN1 RALGAPB NHLRC2 KATNAL1 TRIM2 KDM1B RAB9B RSPO3 FOXF2 CDV3 PLCH1 PRXL2C DMAC1 GULP1 OSBPL9 NRP2 RECK SPTB RO60 AQP10 ZNF211 ZMAT1 TMEM170B THBS1 TM9SF3 RAB22A PPM1K BUB3 KLHL5 KPNB1 GK MOSMO EFNA5 EXT2 EPHA5 MTR MGP SCN9A UGT1A8 RBM41 IGSF3 DNAJC10 C5orf15 FGFR2 FBXW2 EN2 GPR85 LHX6 LUC7L3 SPTBN1 VHL TIAM1 MOB3B POLR1G ADGRG6 ZNF367 AP5B1 SCP2 CNTNAP2 CBFA2T2 SYNCRIP ZDHHC3 MYD88 ZNF410 TENM2 STUM EIF5 NDUFB5 LSAMP HMGN5 CRISPLD2 DNASE1L1 ASTN1 ANKRD13C LARP1 MYOZ3 MACC1 MBNL1 TSN TRAK2 WASL MEMO1 CDC50A BTG4 SERPINA1 MLLT3 FGFR1 PRRX1 CCR2 RTCA CCDC77 PGR TNS1 HRH1 TSHR RNGTT FBXW7 PSMB2 UGT1A6 TM2D2 PLXDC1 VAMP7 CD83 OAS3 NXPH1 TMEM245 CALCA VGLL3 H2AZ2 PCP4L1 OPRK1 DMTF1 ZNF555 NCAM1 LTA DNM3 PLEKHA6 EBF1 PRKCA CCDC34 MAP10 ENAH POU2F1 BTF3L4 VPS13A SEC22B NCMAP PICALM METAP2 ATP2A1 PAK5 CFAP58 BNC2 MYO5B MTF2 FMNL3 NDUFA5 DAZ3 RAD54L SEC14L3 LRAT GAB3 ATP6V1C1 FZD7 CXCL14 AFF2 LRRC8C SORT1 SLC4A1AP ENPP6 TBC1D9B TMEM63C BTBD3 PIK3R3 DNAJC3 HMGN1 PPP1R8 NWD1 ADAM11 UGT1A3 ADGRF5 MPV17L GYPA AMMECR1L EMP1 NSD2 TM4SF1 DAZ2 TAFA2 TRPS1 MMUT DAZ1 NRP1 AHSG SORBS1 FOXI2 CSNK2A1 OXTR NKX3-1 ILF3 MTAP MEF2A CUL5 PDE4DIP KCNIP4 EML1 KTN1 COL1A2 KANK2 PPP1R1A KLF7 COL8A2 WDR72 CNNM1 NFIA CD1D GPRIN3 HGF ITGA3 KANSL3 MLH3 MED1 CACNA1E ANKRD12 CUL4A ZNF700 ZNF705A TSSK2 BRD4 DSTYK CA5B EMC10 CTLA4 MRTFB SP140 WNT3 RNF14 OLR1 HOXA3 ZNF648 DCTN4 CDKN1C ZNF3 BSDC1 HEG1 BEND4 DDR1 KCTD15 BRINP1 KLRK1 MACO1 TSPAN3 PEA15 STK17A TARDBP LMNA DMD MARCKS DIPK2B ARRDC4 SIGLEC1 FAM107B SLITRK6 ASTN2 SPAG9 PLP1 TBX15 SLC25A26 PKNOX2 LGR4 CCDC68 NGFR CALCR SLC16A1 ICA1L MAP6 COL6A3 DSC3 SLC22A3 DCAF12 ARCN1 NONO COTL1 MED13 PDYN SP4 IL16 GABARAPL1 SPRYD4 GRIA1 ABCA10 DNAAF9 CAMK2A FSTL1 STX3 TPM3 RAD51B BCL2L2 TAF4B ARSK CFAP97 PRICKLE2 VAPA SLC39A11 SCD SIK2 OVOL1 CASP10 PRKAB2 ERI2 CHD5 HYOU1 BRD2 SYT1 GLCCI1 CYLC2 PANK1 SKAP1 KPNA6 NPAS3 PRKCE MYO1E HIF1A ADAM12 EPM2A FZD3 MLX DHCR24 KPNA1 TRIM67 TRAF3 SLC15A5 TNFAIP8 TXNRD1 PTGFRN ZNF585B PNPLA4 ADGRL2 CEP170 CNOT6L TLR4 CHRM2 GFAP MCIDAS EFR3A ZEB2 MLEC ITGB3 ALAD SMAD4 SH3PXD2B SLC11A2 ZNF451 ZNF502 OSBPL3 MTMR3 PRDM1 KDELR2 RUNDC1 GRAMD2B ZDHHC17 JMJD6 ASAP3 CERS3 EVA1C MCM10 TMEM132B LEPR TMTC3 CSGALNACT1 SIGLECL1 PALM2AKAP2 SOX11 ZSCAN32 CCSER2 CALCB C6orf120 MATCAP2 UGT1A4 MUC21 ROCK1 IKZF2 CA12 EPHB1 PTPRR PGRMC2 ANKRD27 DNAJC16 NHS SLC23A2 SORCS3 ARF3 USP24 GATAD2B FAM221B EPHB2 EIF4A1 CLIC2 CCDC117 ATP2A2 CASR CAP1 ATRN DUSP6 QKI LRRC55 DCX NR3C1 FKBP15 UST ANTXR1 SMARCC1 CXCL12 DNMT3A PHF6 ZNF670 ZHX2 THSD4 OXCT1 CYBB PCDH17 NCR3LG1 PHF21A STAM HS2ST1 UGT1A9 USP12 CMTM6 BCAT1 EYA1 NAV3 ANKRD28 FAXDC2 RBMS3 MPP7 NCBP3 NPEPPS ELF3 CSNK1A1L ACAN RALGAPA1 CACNG8 ENSA THSD7A SLC4A7 NET1 ATXN7L1 STEAP4 C12orf76 SLA DMP1 SPOP ZNF37A RGS2 C9orf57 RPS6KA3 FAM131A MEGF6 AHCYL2 VTI1A AFTPH NTN4 MYCBP2 EFNB3 SUZ12 PIP5K1A NMD3 SLC6A6 GK5 HTR2C RFX7 LUC7L2 CERS6 NBPF11 GNAS KCNMA1 MGA RASAL2 CALML4 METTL15 OTUD7B LAMP2 KDM5A CCDC89 KCND2 CD81 UGT1A10 CPEB4 PLA2G15 G6PC1 YTHDC1 PARP11 CCND1 ATP11A RAB11FIP4 ARHGEF3 TSPOAP1 OPHN1 CAMLG SLC9A6 TBC1D22B SLC2A13 CAPZA2 KLF6 CREB3L2 RNF128 NRIP1 UHMK1 DIO2 ENTPD1 TYMS RABGAP1 RNF157 AHCYL1 NEBL ZNF287 CARD8 FGF13 STAU2 CCT8L2 TVP23C-CDRT4 LMNB1 MAPK8IP3 NSL1 ZFX EFR3B MEX3A CLEC4E NIPBL SMCHD1 FOXP2 RSAD2 SIKE1 SLC9C1 SLC6A4 FXR1 SKA2 OPA3 G3BP2 PPP1R9A PEG10 TCF20 SHISAL1 SLC25A27 IL2RA ACVR1 PAG1 ZNF382 TSC1 CADM1 MAPK14 PMPCB ADAMTS6 PARD3B PRSS23 NEFL ZBTB7A FZD5 CDKL2 CNTLN PHACTR4 SMNDC1 SFTPB RBM27 KLHL1 CDH5 GPC6 ZCCHC24 NTNG1 LRRC49 ZNF229 CD84 NFIB CYB5B FCRL4 POLK NEMP1 XIAP IGSF11 ZBTB41 SHC3 ACVR2B ARHGEF9 SIAH1 CDKN2D ARMC2 RAPGEF5 BET1L EIF4E3 GOLGA6L6 SREK1 KLF10 NUDT9 COL4A6 CELF2 STRIP2 BLOC1S5 MEOX2 PDZD2 GAPVD1 WDFY3 CCNJ AFF4 ASCC3 EDARADD EDEM3 DAPK1 SRP72 SCG5 FAM13C TMEM263 RBMS1 GAD1 RNASE11 NCALD IP6K1 ERP29 ACVR2A FOXM1 ROCK2 SLC39A14 CRYBG1 RAB5A ETV1 RCOR1 IFT57 SLC1A2 MAGI1 CDS1 INTS6 RNF38 MYO10 PLA2G4C KLF5 STYK1 FA2H METTL16 CREB1 LYPD6 ENDOU PRKCH TXNDC15 GAD2 SSBP3 FGR IGF1 DOCK9 PAX3 KALRN RUNX1T1 DIP2C ETNK1 RASSF8 NAGPA MAML1 SPAST KCND1 LONRF2 CHD6 SEC61B TRIOBP LRRC19 SRRM4 IL12A ITPR2 ATP5F1C VANGL1 GNA13 PRKACB PAFAH1B1 UBTD2 KNTC1 GPR180 CAMKK2 HIPK2 PAM ADM LPGAT1 ODF2 GADD45A PADI3 WBP1L ERC1 MAN1A2 TRMT5 BTBD7 CXCL5 UTRN DCP2 NEGR1 PLEKHB2 EDA RB1CC1 GCNT1 NGEF ACSM2A GALNT13 NOVA1 ZHX1 SAMD4A ANGPT2 RREB1 ADD2 PLXNA4 NBPF15 ERBB4 ARFGAP1 SON ELAVL2 SEMA3C DTX4 VPS36 HBEGF CDYL ADD1 ZSCAN29 CCDC112 BCL11A GPR55 CLCN5 ETS2 HIPK1 KHNYN PARPBP POGZ ZC3H13 POF1B CELF1 PROSER2 MEF2C TMEM168 ISCA2 DNAL1 LHFPL3 MSMO1 NFAT5 ZG16 TRIB2 SH3TC2 HHLA2 ADGRG2 ONECUT2 KIF1B NIPAL3 KAT6A RHOBTB3 SLC12A3 JPH1 SEMA3F FAM53C RBM25 SPINT2 MAFB ASB1 IFT38 TIMM10B BCL6B SHC1 BCAS1 ZNF90 FBXL12 SNX30 TFDP2 DRP2 DENND1B AZI2 VXN FBXL17 RTL6 TPR AR UGT1A5 GPR26 DYRK1A STX17 AQP2 ABCB10 NLGN4Y RBM47 MAP3K9 ZNF275 SLC39A8 PHF8 CILK1 GNAI1 SMG1 PSTPIP2 NR4A2 TMEM154 FBRS STXBP1 FAM120A GRB10 LUZP1 TMPRSS11B WASHC2A CDC16 SCRN1 IL26 PDGFB ST8SIA4 G3BP1 CD200R1L ERP44 DCAF7 ANK2 NAA50 CCDC172 STX6 FOXN3 FLI1 CNP TNFAIP3 IFI44L ACP1 SYNPO2 NRXN1 TRIM24 EHHADH LRRC27 ASXL1 GTF2H1 GPR68 RNF11 PXN ZMYND11 AARS2 SLC12A8 ABLIM3 SNAP23 ABCD3 UBE2V1 RBM12 UGT1A1 HYAL4 NUFIP1 ENAM YY2 GSG1 TIMP2
